Paper: PMC4887956
Gene lists read by software from the paper's tables and supplementary files (Rummagene). Names were converted to human gene symbols, whatever the organism studied; row order is not kept.

Column: main.nxml--Gene_Sym
Caption: A Cancer gene panel was used for a functional analysis (**Table 3**)  Comparative analysis for the Cancer hotspot panel of 50 cancer-related genesVariantFGFR3PDGFRACSF1REGFRRETKRASFLT3TP53STK11PIK3CAKITKDRATM
Genes (13): ATM, CSF1R, EGFR, FGFR3, FLT3, KDR, KIT, KRAS, PDGFRA, PIK3CA, RET, STK11, TP53
